Source: Rummagene, which extracts columns of genes from supplementary tables. Genes are given as human symbols even where the study used another organism, and not in the table's order.

Genes (7): AHRR, MAD1L1, NT5C1B, RAPGEF3, SEL1L, TNIP3, VSIG4
Column: 41380_2024_Article_2689.nxml-Table_2-UCSC_RefGene

Genes (6): AHRR, CAMTA2, FERMT2, MCU, SEL1L, VSIG4
Column: 41380_2024_Article_2689.nxml-Table_3-UCSC_RefGene

Genes (36): ADCY2, ANKRD11, ANKRD40CL, ANKRD55, ATG3, ATP6V0A1, CARD11, CAVIN1, COL5A3, EFNB2, ENSA, GPR61, HNF1A, IRF7, KIAA0040, LDHAL6A, MAD1L1, MCU, MTHFD1, NAMPT, NDOR1, NEURL1, NFIA, NIPAL4, NT5C1B, PTPRN2, RRAGD, SEL1L, SH3BP5L, SKI, SOAT1, TAGLN2, TBC1D24, THNSL2, XPNPEP2, ZNF24
Column: 41380_2024_2689_MOESM3_ESM.xlsx-TableS2-Unnamed_8

Genes (15): ADH1A, CEP85, EFNB2, HINT2, JAK3, MCU, NAMPT, PIPOX, RAB43, SATB2, SDHAF3, SKI, TECTA, THNSL2, ZNF311
Column: 41380_2024_2689_MOESM3_ESM.xlsx-TableS5-Unnamed_9

Paper: PMC11919776
